Paper: PMC4988780
Source: Rummagene, which extracts columns of genes from supplementary tables. Genes are given as human symbols even where the study used another organism, and not in the table's order.

Column: pgen.1006011.s005.docx-0-Gene
Caption: more independent pQTL SNPs were identified in 26 of 38 biomarkers using recursive conditioning (**S5 Table**)  pQTL SNPs that show independent evidence for association with blood analyte levels as compared to the top reported eQTL SNP.The method utilized to determine these pQTLS is described in detail in the Methods (recursive conditioning). Results for both COPDGene and SPIROMICS are shown. None = all pQTLs are in strong linkage disequilibrium with the top SNP.(DOCX)  Click here for additional data file
Genes (38): AGER, APOA4, C3, CCL16, CCL18, CCL23, CCL24, CCL4, CCL8, CDH1, CSTB, CXCL5, F7, FAS, GC, HGF, HP, IL12B, IL16, IL18, IL23A, IL2RA, IL6R, LPA, LTF, MICA, MMP3, NRCAM, PECAM1, SELE, SERPINA1, SFTPD, SHBG, SORT1, SPINK1, TNFRSF10C, VEGFA, VWF

Column: pgen.1006011.s004.xlsx-Supplemental_Table_S4-S4_Table_All_significant_pQTLs_their_minor_allele_frequencies_MAF_designation_of_uniqueness_and_predicted_functional_consequences
Caption: finding pQTLs. Weighted meta-analysis identified 527 pQTL SNPs in 38 (44%) of the biomarkers (**S4 Table**)  All significant meta-analysis pQTLs, their minor allele frequencies (MAF), designation of uniqueness, and predicted functional consequences.The table is sorted alphabetically by gene name and then sorted by "weighted meta-analysis P-value". Distant pQTLs are denoted by light tan shading. pQTLs determined by the tobit model are designated by an * next to the gene name. The NHGRI GWAS catalog was searched 5-8-2015; pQTLs are unique if they are not listed in the GWAS catalog (GWAS) or not in LD with any SNP in the GWAS catalog (LD-GWAS). Traits listed for GWAS catalog SNPs and PMID numbers for the appropriate references are provided. Functional annotation of SNPs (variant effect predictor): up (upstream), 5′ (5′ untranslated region), syn (synonymous variant), mis (missense), int (intron), stop (stop gained), splice (splice region variant), 3′ (3′ untranslated region), down (downstream), inter (intergenetic), nc (non-coding transcript exon). The SNPs that do not replicate in direction of effect between the two cohorts are indicated in red.(XLSX)  Click here for additional data file
Genes (35): AGER, APOA4, C3, CCL16, CCL18, CCL23, CCL24, CCL4, CCL8, CDH1, CSTB, CXCL5, F7, FAS, GC, HGF, HP, IL16, IL18, IL2RA, IL6R, LPA, LTF, MMP3, NRCAM, PECAM1, SELE, SERPINA1, SFTPD, SHBG, SORT1, SPINK1, TNFRSF10C, VEGFA, VWF

Column: pgen.1006011.s007.xlsx-Supplemental_Table_S7-S7_Table_Results_of_pQTL-biomarker-disease_association_testing
Caption: testing (Fig 8 and full results supporting Fig 8, including regression coefficients, are in **S7 Table**)  Significant results of pQTL-biomarker-disease association testing.Specifics of the analysis are described in Fig 8 of the main text and in the methods section. Results are shown separately for the two COPD phenotypes with significant associations (percent emphysema and FEV1 percent predicted (FEVpp)]. While all pQTL SNPs were tested (results for biomarker associations shown in S8 Table), only those showing evidence for the models causal, reactive, independent, complete or collide are indicated in this table.(XLSX)  Click here for additional data file
Genes (6): AGER, C3, CCL24, CCL8, CDH1, SERPINA1

Column: pgen.1006011.s003.xls-Supplemental_Table_S3-BIOMARKER
Caption: identified 290 pQTLs in the SPIROMICS cohort and 182 pQTLs in the COPDGene cohort (**S3 Table**)  SNPs associated with biomarker levels in each cohort at P < 10−5 and designation of those that replicate by both significance and direction.(XLS)  Click here for additional data file
Genes (81): A2M, ADIPOQ, AGER, ANGPT1, APCS, APOA4, AXL, B2M, BDNF, C3, CA9, CCL11, CCL13, CCL16, CCL18, CCL2, CCL20, CCL22, CCL23, CCL24, CCL3, CCL4, CCL5, CCL8, CDH1, CDH13, CEACAM1, CHGA, CRP, CSTB, CXCL10, CXCL5, CXCL8, CXCL9, DCN, F7, FAS, GC, HGF, HP, ICAM1, IL12B, IL15, IL16, IL18, IL18BP, IL1RN, IL23A, IL2RA, IL6R, KIT, KITLG, LPA, LTF, MB, MICA, MMP3, MMP9, NRCAM, PECAM1, SELE, SERPINA1, SERPINA3, SERPINA7, SERPINE1, SFTPD, SHBG, SLPI, SOD1, SORT1, SPINK1, THBD, TIMP1, TIMP2, TNFRSF10C, TNFRSF11B, TNFRSF1A, TNFRSF1B, VCAM1, VEGFA, VWF

Column: pgen.1006011.s001.docx-0-S1_Table_Analyte_measurement_details_for_SPIROMICS_and_COPDGene
Caption: biomarker efforts included many of these biomarkers as well as additional novel understudied biomarkers (**S1 Table**)  Analyte measurement details for SPIROMICS and COPDGene.LLOQ = Lower Limit of Quantification. All COPDGene samples were P100 plasma. Green cells under “BIOMARKER Variable Name” represent analytes that were evaluated in this work (those not analyzed had a high % below LLOQ).(DOCX)  Click here for additional data file
Genes (104): A2M, ADIPOQ, AGER, ANGPT1, APCS, APOA4, AXL, B2M, BDNF, C3, CA9, CCL11, CCL13, CCL16, CCL18, CCL2, CCL20, CCL22, CCL23, CCL24, CCL3, CCL4, CCL5, CCL8, CD40LG, CD79A, CDH1, CDH13, CEACAM1, CHGA, CRP, CSF2, CSTB, CXCL10, CXCL5, CXCL8, CXCL9, DCN, F7, FABP3, FAS, GC, HGF, HP, HSPD1, ICAM1, IFNG, IL10, IL12B, IL13, IL15, IL16, IL17A, IL18, IL18BP, IL1A, IL1B, IL1RN, IL2, IL23A, IL2RA, IL3, IL4, IL5, IL6, IL6R, IL7, KIT, KITLG, LPA, LTA, LTF, MB, MDK, MICA, MMP3, MMP9, NGF, NRCAM, OLR1, PECAM1, S100B, SELE, SERPINA1, SERPINA3, SERPINA7, SERPINE1, SFTPD, SHBG, SLPI, SOD1, SORT1, SPINK1, THBD, TIMP1, TIMP2, TNF, TNFRSF10C, TNFRSF11B, TNFRSF1A, TNFRSF1B, VCAM1, VEGFA, VWF
